Gene lists read by software from the paper's tables and supplementary files (Rummagene). Names were converted to human gene symbols, whatever the organism studied; row order is not kept.

Genes (1083): AACS, ABCC1, ABCC10, ABCC3, ABCC4, ABCC6, ABCD4, ABHD2, ABRACL, ABTB3, ACBD3, ACCS, ACER2, ACOT11, ACOT4, ACOT6, ACOX1, ACSF2, ACSL3, ACTG1, ACTN4, ADAM22, ADAM29, ADAM9, ADAMTS9, ADGRE1, ADGRL4, ADO, ADRB1, AFAP1, AGFG1, AGPS, AGR2, AHR, AJUBA, AK4, AKAP12, ALDH1L2, ALDH3A1, ALDH5A1, ALG9, ALOX15, ALYREF, AMD1, AMOT, ANKRD23, ANO1, ANO10, ANXA8, AOC2, AP2M1, APEX1, APLP2, APOBEC3B, ARCN1, AREG, ARF1, ARF5, ARFGAP3, ARHGAP10, ARHGAP21, ARHGAP26, ARHGAP31, ARIH1, ARL4C, ARMCX2, ARMCX3, ARSB, ARSG, ART3, ASAP2, ASB6, ASL, ASS1, ASTN2, ATG13, ATG16L1, ATL3, ATP12A, ATP13A5, ATP1A1, ATP6V0A1, ATP6V0E2, ATP6V1F, ATP8A1, ATP8B1, ATRNL1, AXIN2, B3GNT2, BACE2, BAG3, BCAT1, BCL10, BCL2L14, BCL2L15, BDKRB1, BDKRB2, BICD1, BIK, BMAL2, BPIFB1, BSDC1, C11orf24, C16orf89, C16orf95, C1orf116, C1orf74, C5orf47, CA2, CACNB4, CALB1, CALML6, CALU, CANT1, CAP1, CAPZA3, CAPZB, CASQ1, CBX7, CCDC142, CCDC149, CCDC169, CCDC3, CCDC69, CCL26, CCN1, CCR3, CD101, CD109, CD1C, CD1E, CD274, CD36, CD44, CD55, CD69, CD9, CDC25A, CDC37, CDC6, CDH11, CDH26, CDK13, CDK16, CDK19, CDK2, CDK3, CDR2, CEACAM6, CEACAM7, CEL, CELSR1, CEMIP, CEP68, CEP72, CES3, CFL1, CFL2, CFTR, CGNL1, CHD4, CHEK2, CHKA, CHL1, CHMP3, CHMP4B, CHMP4C, CHP1, CHRNB1, CHURC1-FNTB, CKM, CKMT1A, CKMT1B, CLC, CLCA1, CLDN22, CLIC4, CLSPN, CLSTN1, CMYA5, CNTNAP1, COG3, COPA, COPG1, COQ8A, CORO1C, COX17, CPA4, CPE, CPNE3, CPNE4, CPT1A, CREB3, CREB3L4, CREBRF, CRELD2, CRISP1, CRNN, CROCC, CSMD1, CSNK1G2, CSNK2B, CSRP1, CST1, CST2, CSTA, CSTB, CTSC, CTSV, CTTN, CTTNBP2NL, CXCL17, CYB5R2, CYFIP1, CYFIP2, CYLC1, CYP2C18, CYP2E1, CYP2F1, CYREN, CYSLTR2, DAB2, DAGLB, DAPK1, DCTN2, DCUN1D3, DDIT4L, DEDD, DENND2B, DENND2D, DENND4A, DEPDC1, DGKI, DHCR24, DHCR7, DHDDS, DHTKD1, DHX35, DIPK2A, DKK1, DLG1, DLST, DNAJB1, DNAJB11, DNAJB9, DNAJC10, DNAJC12, DNAJC15, DNAJC3, DNPEP, DOCK9, DOK1, DOLK, DPP4, DPYSL3, DQX1, DSC2, DSC3, DSE, DSG3, DUSP3, DYRK4, EAF2, ECH1, ECT2, EDEM1, EDEM2, EDEM3, EDN2, EDNRA, EEFSEC, EFEMP2, EFNA1, EGFL6, EGLN3, EIF3K, EIF4E3, ELOA, ELOVL5, ELOVL6, EMP1, EMP3, ENO1, ENOX1, ENTPD3, ENTPD4, ENTPD5, ENTPD6, ENTPD7, ENTREP1, EOLA2, EPAS1, EPDR1, EPHA4, EPHX4, EPS8L1, ERMN, ERO1A, ERO1B, ERRFI1, ESCO2, ESRP1, ETV3, EVC, EVC2, EXT1, F5, FAH, FAM107A, FAM114A1, FAM177B, FAM219B, FARSA, FBN2, FBXO25, FBXO32, FBXO47, FBXW11, FECH, FETUB, FGFBP1, FHL2, FICD, FKBP2, FLT1, FOXA3, FOXJ3, FPR3, FREM2, FST, FTH1, FTSJ1, GAL3ST2, GALE, GALNT12, GALNT17, GALNT18, GALNT5, GALNT6, GALNT7, GAPDH, GAS2L3, GCC1, GCH1, GCNT3, GCNT4, GCSAML, GEM, GFPT1, GGCT, GGCX, GIGYF1, GINS1, GJB1, GJB3, GJB6, GLCE, GLRX5, GLUL, GMPPA, GMPPB, GMPS, GNB1, GNE, GNPTG, GOLGA5, GOLPH3, GORASP2, GOT1, GOT2, GPAT3, GPD1, GPD2, GPR143, GPR183, GPRC5A, GPRC5D, GPX8, GRAMD2B, GRHL3, GSDMC, GSN, GSPT1, GSTM3, GTF3C5, GTPBP2, GTSF1, GUCY1B1, H1-0, H1-2, H1-4, H2AC4, H3C1, HACD1, HAGHL, HAS2, HAS3, HDC, HERPUD1, HEY1, HGD, HHEX, HK2, HLF, HMG20B, HMGXB3, HPCAL1, HPDL, HRG, HRH1, HRH4, HSD17B14, HSF2BP, HSPA13, HSPB8, HYCC1, ICA1, IDH3G, IFFO2, IFNB1, IFNE, IFNGR2, IGF1, IGSF5, IL11RA, IL17RB, IL1R1, IL20RB, IL31RA, IL33R, IL36R, IL3RA, ILK, INPP5E, IRF6, ISG20L2, ISL1, ITGA6, ITLN1, ITSN1, JAG2, JOSD1, JPH1, KANSL3, KAT2B, KCNAB1, KCNE3, KCNH1, KCNJ16, KCNK1, KCNK6, KCTD20, KDELR2, KDELR3, KDM3B, KDR, KIAA0513, KIF5B, KITLG, KLF4, KLK10, KLK11, KLK12, KLK13, KLK14, KPTN, KRT10, KRT13, KRT16, KRT17, KRT18, KRT19, KRT23, KRT25, KRT34, KRT5, KRT6A, KRT6B, KRT8, KRTAP20-1, KYAT1, LAMB3, LBH, LCE4A, LDHA, LDLR, LEMD1, LEO1, LGALS7B, LHFPL2, LHFPL7, LIG1, LIN37, LIPH, LMAN1, LMNA, LOX, LOXHD1, LOXL4, LRIG1, LRIG3, LRP1, LRP1B, LRRC31, LRRC41, LRRC59, LRRC8A, LRRC8D, LRRN3, LY6G6C, LYLDT1, LYPD3, LYZL1, MAFK, MAGED1, MAGED4, MAGEE1, MAGEF1, MAGI3, MAL2, MANF, MAOA, MAP10, MAP2, MAP2K1, MAP3K12, MAP4K4, MAP7D2, MAPK1IP1L, MAPKAPK3, MAPRE2, MARK1, MB21D2, MCTP2, MDFIC, MED8, MEGF8, MET, METTL9, MFSD2A, MIA3, MICU1, MID2, MINAR2, MKI67, MLKL, MLX, MMP12, MMP13, MND1, MOGS, MORC4, MPDU1, MPI, MPV17L2, MPZL1, MREG, MRPL10, MRPS7, MS4A6E, MSANTD3-TMEFF1, MSTO1, MTG1, MTHFD2, MTR, MTRF1L, MTUS1, MUC13, MUC2, MUC20, MUSK, MUSTN1, MVK, MYADM, MYL6, MYLK3, MYO10, MYO1C, MYOF, NAGA, NCEH1, NDNF, NDRG1, NDUFA10, NDUFC2-KCTD14, NEDD4, NEDD9, NEK6, NEURL4, NEUROD6, NFYC, NHS, NIPA1, NLRP1, NLRX1, NMT1, NOCT, NOP16, NOS2, NPEPL1, NR1D2, NR1H2, NR4A2, NR4A3, NRBP1, NREP, NRP1, NRP2, NSF, NT5DC2, NTN4, NTRK2, NTS, NUDT4, NUP188, OAS1, OBSL1, OR10G2, OR10W1, OR3A1, OR9Q1, ORMDL2, OSMR, OXSR1, P2RX4, P2RY12, P2RY14, P3H1, P3H2, P4HB, PACSIN2, PAFAH2, PAK1IP1, PAMR1, PANK3, PANX2, PAPSS2, PARM1, PARVA, PAX3, PAX7, PBDC1, PBXIP1, PCDH18, PCSK6, PDCD1LG2, PDE11A, PDE9A, PDIA4, PDIA5, PDLIM4, PDLIM5, PDXDC1, PDZRN4, PELI2, PFDN2, PFKP, PGAM1, PGAM4, PGK1, PGM1, PGM2, PGM3, PGPEP1, PHACTR4, PHF23, PHLDA1, PHLDB2, PI4K2A, PIDD1, PIH1D1, PITRM1, PKNOX1, PKP1, PLA2G4C, PLA2G6, PLAGL1, PLAT, PLCB2, PLEK2, PLEKHG7, PLEKHS1, PLPP3, PLPP6, PMCH, PMFBP1, PMM2, PNP, POC1B, POC1B-GALNT4, POFUT4, POGK, POLR3D, POMT1, PON3, POR, POSTN, POTEA, POU2AF2, PPIAL4A, PPIAL4G, PPM1D, PPP1CA, PPP1R10, PPP2R5D, PPP4C, PPP6C, PPP6R2, PPTC7, PRAF2, PRB1, PRDM14, PRDM8, PREB, PRELID1, PREP, PRKD1, PRKX, PRND, PROC, PRODH, PROSER1, PROX2, PRPF31, PRR15, PRRC1, PRSS16, PRTFDC1, PSMB2, PSMC4, PSORS1C1, PSTPIP2, PTAFR, PTGFRN, PTHLH, PTP4A1, PTPN11, PTPRF, PTPRH, PTPRS, PYCR1, QRFPR, QTRT1, RAB22A, RAB27B, RAB38, RAB6A, RAB6B, RAB6D, RAB8A, RABAC1, RAET1L, RANGAP1, RANGRF, RAP2A, RAP2C, RASEF, RASL11A, RBFA, REP15, RERE, RETSAT, RGS1, RGS10, RHOD, RHOU, RIPK2, RNF128, RNF144B, RNF34, RNF39, RPL22L1, RPL23A, RPL28, RPL35A, RPL8, RPRD1B, RPS28, RPTN, RPUSD2, RRAGD, RRAS, RTCB, RUSC1, RYR3, S100A2, SACK1D, SAE1, SAMD3, SAMD4A, SAP130, SBF2, SCAMP3, SCD, SCEL, SCGB3A1, SCLY, SCPEP1, SCRG1, SDCBP2, SDF2L1, SDR16C5, SEC11C, SEC13, SEC14L1, SEC23IP, SEC24A, SEC24D, SEC31A, SEC61A1, SELENOK, SEMA6A, SERHL2, SERINC5, SERPINB1, SERPINB10, SERPINB13, SERPINB2, SERPINB3, SERPINB4, SERPINB5, SERPINB8, SERPINE2, SERPINF1, SERTAD1, SERTAD4, SETD6, SETD7, SF3B5, SFN, SFXN1, SGK2, SH2D1B, SH3RF1, SH3RF2, SHISA2, SHMT2, SHOC1, SHROOM4, SIDT1, SIK3, SIN3A, SIRAL1, SIRT3, SLC12A2, SLC13A2, SLC16A13, SLC16A14, SLC16A9, SLC18A2, SLC1A5, SLC26A2, SLC27A3, SLC28A3, SLC2A10, SLC30A7, SLC31A1, SLC34A2, SLC35E4, SLC35G1, SLC35G2, SLC38A1, SLC38A5, SLC39A14, SLC39A7, SLC39A8, SLC41A2, SLC50A1, SLC5A3, SLC5A5, SLC60A1, SLC6A14, SLC6A6, SLC6A8, SLC7A1, SLC7A11, SLC7A9, SLC9B1, SLC9B2, SLCO3A1, SLK, SMAP2, SMIM12, SMOX, SNAPC2, SNCA, SND1, SNED1, SNRNP200, SNRPA, SOBP, SOX9, SPC24, SPC25, SPDEF, SPINK5, SPRED2, SPRING1, SPRR1B, SPRR2A, SPRR3, SPRYD4, SRP72, SRPRA, SSR1, SSR2, SSR3, ST18, ST3GAL4, ST6GAL1, STAM, STARD13, STARD5, STIM2, STIMATE-MUSTN1, STIP1, STK24, STK38L, STRIP2, STX3, STX5, SULT1A1, SULT1C2, SUPT5H, SURF4, SV2C, SVIL, SYBU, SYT7, TAAR6, TACSTD2, TAFA2, TBC1D2B, TBC1D4, TBC1D9, TBCC, TCEAL4, TCEAL9, TCF7L1, TCN1, TDG, TDRD6, TEC, TFCP2L1, TFF1, TFF3, TFG, TGFB2, TGFBR1, THBS1, THRA, THRB, TIAM1, TIMCC, TIMP1, TIMP2, TIMP3, TINF2, TK2, TLCD3A, TLN2, TM4SF1, TMBIM1, TMC5, TMC7, TMED9, TMEM167A, TMEM175, TMEM202, TMEM214, TMEM263, TMEM37, TMEM40, TMEM43, TMEM45A, TMEM62, TMEM71, TMEM87B, TMPRSS11A, TMPRSS11B, TMTC3, TMX4, TNFAIP1, TNS1, TNS3, TOP3A, TOX, TOX3, TP63, TPM1, TPM2, TPO, TPST2, TRIM16, TRIM31, TRIM36, TRIM49C, TRIM74, TRIP10, TRMT112, TRPM6, TRPV6, TSPAN11, TSPAN13, TSPAN3, TSPAN8, TTPA, TUBB, TUFT1, TXNDC11, TXNDC5, U2AF2, UAP1, UBAP1, UBE2J1, UBE2Q1, UBE2Q2, UBTD2, UBXN2B, UCK2, ULBP2, ULK3, UNC93B1, UPK1B, UQCRC1, USP28, USP38, USP43, USP54, USP9Y, UST, UTP14A, UTP20, VANGL1, VAT1, VCL, VCP, VDR, VKORC1L1, VN1R2, VNN2, VSIG1, VSNL1, VSTM1, VWA2, VWF, WASF1, WDR1, WDR46, WDR74, WHAMM, WSB2, WWC2, WWTR1, XAB2, XBP1, YARS1, YBX1, YBX3, YIPF1, YRDC, ZBTB38, ZBTB48, ZDHHC16, ZDHHC7, ZFP36L1, ZFYVE27, ZKSCAN2, ZNF208, ZNF318, ZNF326, ZNF346, ZNF425, ZNF516, ZNF562, ZNF652, ZNF76, ZNF79, ZNF792, ZNF862, ZNF93, ZNRF1, ZPR1
Column: mmc1.xlsx-Sheet1-Supplementary_Table_S1_Raw_data_of_weighted_correlation_network_analysis_WGCNA

Genes (9): ABCC3, CLC, CSTA, EPHA4, ITLN1, PCSK6, SH2D1B, SLC16A9, TIMP1
Column: mmc2.xlsx-Sheet1-Unnamed_1

Genes (9): ALOX15, CST1, FAM177B, GPX8, KRT13, PHLDB2, SLC35G1, SLC39A8, TMEM71
Column: mmc2.xlsx-Sheet1-Unnamed_2

Genes (9): ANO1, CST2, GSDMC, LAMB3, POSTN, SACK1D, SLC5A5, SLC6A14, VSIG1
Column: mmc2.xlsx-Sheet1-Unnamed_3

Genes (9): CA2, CTSV, FETUB, KDELR3, LGALS7B, PRODH, SLC7A1, SPINK5, VSNL1
Column: mmc2.xlsx-Sheet1-Unnamed_4

Genes (9): BCAT1, CCL26, CYP2E1, FGFBP1, KRT23, LOXL4, PTHLH, SLC9B2, SPRR1B
Column: mmc2.xlsx-Sheet1-Unnamed_5

Genes (8): CD109, CD274, DPP4, GCNT3, MMP12, S100A2, SPDEF, TM4SF1
Column: mmc2.xlsx-Sheet1-Unnamed_6

Genes (9): CD1C, CD36, DSE, GCNT4, MUC13, NTS, SERPINB10, TFF1, TOX
Column: mmc2.xlsx-Sheet1-Unnamed_7

Genes (9): CD44, CLDN22, ELOVL5, HGD, MUC2, SCEL, SERPINB13, TFF3, TRPM6
Column: mmc2.xlsx-Sheet1-Unnamed_8

Genes (9): CDH26, CMYA5, EMP1, IL33R, NTRK2, SERPINB2, SERPINB4, THBS1, UPK1B
Column: mmc2.xlsx-Sheet1-Unnamed_9

Genes (80): ABCC3, ALOX15, ANO1, BCAT1, CA2, CCL26, CD109, CD1C, CD274, CD36, CD44, CDH26, CLC, CLDN22, CMYA5, CST1, CST2, CSTA, CTSV, CYP2E1, DPP4, DSE, ELOVL5, EMP1, EPHA4, FAM177B, FETUB, FGFBP1, GCNT3, GCNT4, GPX8, GSDMC, HGD, IL33R, ITLN1, KDELR3, KRT13, KRT23, LAMB3, LGALS7B, LOXL4, MMP12, MUC13, MUC2, NTRK2, NTS, PCSK6, PHLDB2, POSTN, PRODH, PTHLH, S100A2, SACK1D, SCEL, SERPINB10, SERPINB13, SERPINB2, SERPINB4, SH2D1B, SLC16A9, SLC35G1, SLC39A8, SLC5A5, SLC6A14, SLC7A1, SLC9B2, SPDEF, SPINK5, SPRR1B, TFF1, TFF3, THBS1, TIMP1, TM4SF1, TMEM71, TOX, TRPM6, UPK1B, VSIG1, VSNL1
Column: mmc3.xlsx-feature_svm-Unnamed_1

Genes (22): CD109, CDH26, CLC, CST1, CST2, CYP2E1, GCNT3, HGD, KDELR3, KRT23, MUC13, PCSK6, SERPINB4, SLC16A9, SLC39A8, SLC6A14, SLC7A1, SPDEF, SPINK5, TOX, TRPM6, UPK1B
Column: mmc4.xlsx-Sheet1-Unnamed_1

Paper: PMC12320532
